Source: Rummagene, which extracts columns of genes from supplementary tables. Genes are given as human symbols even where the study used another organism, and not in the table's order.

Genes (136): DOCK9, OSBP2, LFNG, LIG4, RBBP6, BACE2, RAB27A, NCAM1, KIFBP, S1PR1, STIM2, EDN3, FHIT, ENO3, NUP98, GLI2, NLGN1, UBR4, THSD7A, ECE1, SLC6A20, ACSS2, UNC13C, TMCC2, MUC12, ZEB2, DEFB129, KIF4B, ASB4, CDK18, FBXO24, DSTYK, ATOSA, VRK2, LEO1, CNTN2, CALCA, COXFA4, HLA-DPA1, SCG3, NRTN, GFRA1, PIGB, CRHR1, GLI1, HNRNPF, PER2, COL9A3, HEY2, PIK3CD, VCL, KIAA0513, EPSTI1, PTPRT, TENM2, KDELR2, LYSMD2, TMOD3, NRG1, MYO5C, GDNF, GID8, PLB1, CARD14, PHOX2B, SNX24, IHH, NXPH1, MAT2B, GNB5, ARTN, CHMP4B, PCDH15, UQCRFS1, SH3PXD2A, DDX51, ABLIM2, RSL24D1, SOX10, RBMS3, NFASC, DENND3, TMEM81, FFAR3, PHF2, BDNF, PTK2, SPATA16, CRMP1, DIDO1, ITGB4, ARPP19, HES6, TBATA, SLC17A9, CADM2, ACHE, BHLHE23, PSPN, FAXDC2, DAGLB, HLA-C, CALCB, STK17A, ELP1, DEFB128, FXYD4, GLI3, FAM227A, KLHDC8A, HLA-DPB1, BAZ2B, TCFL5, NCLN, ZDHHC7, L1CAM, ZNF385D, RET, TTC23L, BAG6, LRRN2, HMMR, MTSS1, DNAAF4, MAPK6, EDNRB, MDM4, AFG2A, BCL2L10, PHF14, ERBB2, PRRC2A, STX16, NAALADL2, CUTA, CKAP2
Column: media-5.xlsx-Previously_published_all-Mapped_gene
Caption: from our own GWAS (categories 1 and 2) and published GWAS analyses (category 3) (**Table S5**)

Genes (52): GIPC2, GLI2, LYAR, NMI, DNAJB4, RSPH9, PIGK, EVC2, LYPD6, IFI44, ASB17, CYTL1, MMADHC, ST6GALNAC3, LHX8, MSX1, MSH4, RBM43, RABGGTB, ST6GALNAC5, RIF1, TMEM37, SLC44A5, NSG1, STX18, GNMT, DLK2, CRMP1, POLE3, STK32B, IFI44L, RNF183, ACADM, EVC, PTPN4, FUBP1, ZZZ3, ZNF618, AK5, KLC4, ACVR2A, USP33, NEB, VEGFA, PTGFR, MRFAP1, ZBTB49, ALAD, LYPD6B, TMEM128, C9orf43, MIGA1
Column: media-5.xlsx-snp_mapped_chestpain-ensg; media-5.xlsx-snp_mapped_chestpain-symbol; media-3.xlsx-Func_chestpain_gene-ensg; media-3.xlsx-Func_chestpain_gene-symbol; media-3.xlsx-Func_chestpain_gene-HUGO
Caption: from our own GWAS (categories 1 and 2) and published GWAS analyses (category 3) (**Table S5**)

Genes (6): KCNN2, CAMK4, APC, TRIM36, PGGT1B, SRP19
Column: media-5.xlsx-snp_mapped_diarrhea-ensg; media-5.xlsx-snp_mapped_diarrhea-symbol; media-3.xlsx-Func_diarrhea_gene-ensg; media-3.xlsx-Func_diarrhea_gene-symbol; media-3.xlsx-Func_diarrhea_gene-HUGO
Caption: from our own GWAS (categories 1 and 2) and published GWAS analyses (category 3) (**Table S5**)

Genes (29): ESPN, PACS2, ATP6V0A1, MT4, ITIH1, NRBF2, UBASH3B, SLC6A4, BRD10, DDX19B, TMEM229B, RPS6KA4, TMEM61, NCOA7, ADORA2A, ISG20, RILPL2, BAG1, KHK, TYW2, AKNA, FCSK, CACNB1, COPE, PRUNE2, C8orf74, CD14, BHMT2, POLD1
Column: media-5.xlsx-zscore_diarrhea-GENE
Caption: from our own GWAS (categories 1 and 2) and published GWAS analyses (category 3) (**Table S5**)

Genes (50): SAMD15, LRRC39, ACTRT2, CDC14A, DBT, TRMT13, C1orf174, AJAP1, SRP14, EXTL2, EPHA7, GPR88, SPTLC2, IRF2BPL, BAHD1, ZDHHC22, GSTZ1, ANKRD63, TSLIG3B, EIF2AK4, GPR176, FUT9, SASS6, IVD, THBS1, SLC30A7, FSIP1, VCAM1, CIPC, SLC35A3, PLPPR5, TMED8, BMF, TMCO5A, POMT2, FRRS1, TMEM63C, RTCA, VASH1, PLCB2, SNX7, NGB, SLC71A1, S1PR1, RASGRP1, DPH5, NPHP4, BUB1B, KCNAB2, AGL
Column: media-5.xlsx-snp_mapped_dysphagia-ensg; media-3.xlsx-Func_dysphagia_gene-ensg
Caption: from our own GWAS (categories 1 and 2) and published GWAS analyses (category 3) (**Table S5**)

Genes (51): ACTRT2, TMEM63C, GPR176, TRMT13, NPHP4, IVD, PLCB2, SLC30A7, BUB1B, BAHD1, S1PR1, FRRS1, SRP14, CIPC, PLPPR5, VASH1, TMED8, AGL, LRRC39, FUT9, DBT, NGB, SLC71A1, POMT2, SAMD15, AJAP1, GPR88, EXTL2, ANKRD63, VCAM1, RASGRP1, FSIP1, RTCA, DPH5, C1orf174, PAK6, SNX7, CDC14A, SLC35A3, SPTLC2, EPHA7, BMF, IRF2BPL, TSLIG3B, SASS6, TMCO5A, KCNAB2, GSTZ1, EIF2AK4, ZDHHC22, THBS1
Column: media-5.xlsx-snp_mapped_dysphagia-symbol; media-3.xlsx-Func_dysphagia_gene-symbol
Caption: from our own GWAS (categories 1 and 2) and published GWAS analyses (category 3) (**Table S5**)

Genes (18): NENF, RHPN2, CEBPA, PPP2R5A, NEK2, LPGAT1, ATF3, GARIN4, VASH2, ANGEL2, KCTD15, NSL1, TATDN3, INTS7, CEBPG, DTL, BATF3, PACC1
Column: media-5.xlsx-snp_mapped_fecal_incontinency-ensg; media-3.xlsx-Func_fecal_incontinency_gene-ensg
Caption: from our own GWAS (categories 1 and 2) and published GWAS analyses (category 3) (**Table S5**)

Genes (28): NSL1, RHPN2, NENF, GARIN4, DTL, PIGW, CEBPA, NEK2, CEBPG, TATDN3, LPGAT1, PACC1, KCTD15, CCL3L3, VASH2, ZNHIT3, DHRS11, CCL3L1, CCL4L2, BATF3, MYO19, CCL4L1, GGNBP2, MRM1, INTS7, ATF3, ANGEL2, PPP2R5A
Column: media-5.xlsx-snp_mapped_fecal_incontinency-symbol; media-3.xlsx-Func_fecal_incontinency_gene-symbol; media-3.xlsx-Func_fecal_incontinency_gene-HUGO
Caption: from our own GWAS (categories 1 and 2) and published GWAS analyses (category 3) (**Table S5**)

Genes (14): C5orf47, MBL2, SERPINB10, DRD1, HMSD, SERPINB8, CSTF2T, ATP8A2, DKK1, SERPINB13, NSG2, CDH7, PRKG1, SFXN1
Column: media-5.xlsx-snp_mapped_all_dgbi-ensg; media-5.xlsx-snp_mapped_all_dgbi-symbol
Caption: from our own GWAS (categories 1 and 2) and published GWAS analyses (category 3) (**Table S5**)

Genes (42): KIF4B, GNA11, CDK18, GLT8D1, C8orf74, PGGT1B, PRUNE2, RAP1GAP2, CAST, MUC12, BDNF, FAM227A, SRP19, CAMK4, SNX24, COPE, FCSK, KCNN2, RPS6KA4, TRIM36, ATP6V0A1, PTPRT, FBXO24, APC, NCOA7, ESPN, ASPHD1, TENM2, FNTB, POLD1, RILPL2, UBASH3B, ITIH1, TMEM61, TBPL1, NRBF2, SLC6A4, MT4, CACNB1, CALCB, CD14, BHMT2
Column: media-6.xlsx-Table_S6-diarrhea
Caption: wide association testing as well as the genes identified from previously published GWAS studies (**Table S6**)

Genes (48): NAALADL2, LRRN2, ENTPD4, GNB5, DNAAF4, CNTN2, DIDO1, LYSMD2, NLGN1, SCG3, RGMB, ST8SIA4, CDK18, RSL24D1, MDM4, BHLHE23, MYO5C, TMCC2, SLC17A9, NFASC, MAT2B, ARPP19, SPATA16, TENM2, RAB27A, TMOD3, ZNF385D, BCL2L10, DSTYK, COL9A3, PIGB, PHF14, TCFL5, RSPO1, SLCO4C1, LEO1, UNC13C, UQCRFS1, KLHDC8A, NXPH1, THSD7A, GID8, ATOSA, MAPK6, CAP2, COXFA4, TMEM81, HMMR
Column: media-6.xlsx-Table_S6-dyspepsia
Caption: wide association testing as well as the genes identified from previously published GWAS studies (**Table S6**)

Genes (36): HCFC1R1, GGNBP2, PIGW, ATF3, LPGAT1, CDIP1, ZNHIT3, CTHRC1, ARHGAP22, TATDN3, CCL4L2, PACC1, VASH2, CEBPA, NENF, BATF3, ANGEL2, PPP2R5A, NSL1, CCL3L1, CCL3L3, INTS7, PLB1, MRM1, CDCP2, GARIN4, RHPN2, DHRS11, OOSP2, DTNB, NEK2, KCTD15, CEBPG, CCL4L1, DTL, MYO19
Column: media-6.xlsx-Table_S6-fecal_incontinence
Caption: wide association testing as well as the genes identified from previously published GWAS studies (**Table S6**)

Genes (68): CIPC, VASH1, EPHA7, CRMP1, ARL5C, VCAM1, TSLIG3B, BAHD1, SRP14, H4C7, ZDHHC22, IRF2BPL, RASGRP1, ZNF37A, PAK6, KCNAB2, TMCO5A, POMT2, ACTRT2, TTC23L, NPHP4, SPTLC2, ZDHHC7, BMF, TMEM61, TRMT13, KIAA0513, SAMD15, LAMA2, DBT, EIF2AK4, FSIP1, RTCA, C1orf174, THBS1, TMEM63C, EXTL2, DPH5, EHD4, BAZ2B, TMED8, FUT9, SNX7, PLCB2, NGB, CHMP4B, SLC35A3, RBM42, LRRC39, AGL, RBBP6, SLC71A1, GSTZ1, HAUS5, SASS6, GPR176, AJAP1, IVD, ANKRD63, NANOS2, S1PR1, SLC30A7, PLPPR5, RUVBL2, BUB1B, CDC14A, GPR88, FRRS1
Column: media-6.xlsx-Table_S6-dysphagia
Caption: wide association testing as well as the genes identified from previously published GWAS studies (**Table S6**)

Genes (55): CCDC71, RNF183, GNMT, ASB17, ACADM, DNAJB4, LYPD6B, MSH4, ACVR2A, NEB, HNRNPUL1, ZBTB49, ZZZ3, PTPN4, CYTL1, LYPD6, GIPC2, RBM43, STK32B, PTGFR, LHX8, IFI44, ZNF618, RABGGTB, ALAD, STX18, AK5, USP33, LYAR, MRFAP1, ST6GALNAC5, RIF1, MIGA1, IFI44L, TMEM128, CHFR, EVC, POLE3, CRMP1, MMADHC, KLC4, EVC2, PIGK, VEGFA, SLC44A5, ST6GALNAC3, NSG1, FUBP1, C9orf43, DLK2, TMEM37, MSX1, RSPH9, GLI2, NMI
Column: media-6.xlsx-Table_S6-chestpain
Caption: wide association testing as well as the genes identified from previously published GWAS studies (**Table S6**)

Genes (16): NMU, CARTPT, NOS1, UCN, CCK, CALCB, SCG3, GAL, CBLN2, CHGA, NXPH2, PENK, NPY, SST, TAC1, EDN3
Column: media-8.xlsx-Sheet1-Genes
Caption: genes were selected consisting of the rate-limiting synthesis enzyme(s), metabolism enzymes and transport proteins (**Table S8**)

Genes (52): RASGRP1, SLC71A1, POMT2, IVD, SRP14, EIF2AK4, ACTRT2, GPR88, TMCO5A, GSTZ1, VASH1, KCNAB2, PAK6, PLPPR5, LRRC39, VCAM1, SPTLC2, RTCA, BUB1B, TMEM63C, TMED8, NPHP4, BAHD1, S1PR1, FRRS1, C1orf174, BUB1B-PAK6, SNX7, DBT, SLC35A3, ZDHHC22, AJAP1, PLCB2, NGB, TSLIG3B, ANKRD63, EXTL2, BMF, SASS6, THBS1, DPH5, FSIP1, SAMD15, TRMT13, EPHA7, CDC14A, CIPC, IRF2BPL, GPR176, SLC30A7, AGL, FUT9
Column: media-3.xlsx-Func_dysphagia_gene-HUGO
Caption: and functional annotations for all the variants with p < 10–6 are included in **Table S3**

Paper: PMC10275016
